Source: Rummagene, which extracts columns of genes from supplementary tables. Genes are given as human symbols even where the study used another organism, and not in the table's order.

Genes (20): HSD3B1, UGT2B15, HDAC5, CNDP1, HSD3B2, FN1, MCCC2, TYR, UGT2B17, UGT1A1, ACSM2B, SC5D, HDAC1, TPH1, MLPH, CYP11B2, DLD, TPO, AOC2, PCCA
Column: 13054_2013_Article_2899.pdf-3-Unnamed_0

Genes (17): UGT2B11, AMD1, CYP11B1, QDPR, CCN2, SGK1, COMT, SLC5A6, HMGCS2, LDHB, PRMT3, HDAC2, ACSM6, UGT1A7, AGTR1, TH, TNF
Column: 13054_2013_Article_2899.pdf-3-Unnamed_1

Genes (15): SLC16A1, HDAC9, ADM, DHPS, CYP11A1, LDHAL6A, UGT2B28, CYP11B1, PCBD1, ACACA, BTD, UGT1A9, PRKD1, UGT1A5, HDAC4
Column: 13054_2013_Article_2899.pdf-3-Unnamed_2

Genes (7): HDAC3, UGT1A3, MCCC1, ACSM2A, UGT1A10, DHCR7, SHBG
Column: 13054_2013_Article_2899.pdf-3-Unnamed_3

Genes (19): ACSM2B, AOC2, DLD, MLPH, SC5D, QDPR, CNDP1, HSD3B1, COMT, AGTR1, CCN2, UGT1A1, CYP11B1, UGT1A7, HDAC2, PCCA, TYR, TPO, HDAC1
Column: 13054_2013_Article_2899.nxml--HMDB_enzyme_-_gene_symbol
Caption: threshold to obtain the determinant metabolites [18]. Then we used the HMDB to identify 1**2**  Summary of Eigen-metabolome: metabolites related to severe burnABP1TDHSHBGUGT1A6MCCC1DHCR7ACSM2A

Genes (18): SLC5A6, TNF, UGT2B11, LDHB, PRMT3, UGT2B7, AMD1, SGK1, PTGER4, CYP21A2, NR3C1, ACSM6, UGT1A4, HMGCS2, HLCS, SPR, ACSM4, TH
Column: 13054_2013_Article_2899.nxml--Unnamed_2
Caption: threshold to obtain the determinant metabolites [18]. Then we used the HMDB to identify 1**2**  Summary of Eigen-metabolome: metabolites related to severe burnABP1TDHSHBGUGT1A6MCCC1DHCR7ACSM2A

Genes (18): PPARG, NR3C1, PC, LDHAL6B, UGT2A3, SCP2, ACACB, UGT2B4, CASP3, ACSM1, UGT2A1, CYP11B2, NOS3, NOS1, AOC3, NR3C2, AKR1D1, EGFR
Column: 13054_2013_Article_2899.nxml--Unnamed_3
Caption: threshold to obtain the determinant metabolites [18]. Then we used the HMDB to identify 1**2**  Summary of Eigen-metabolome: metabolites related to severe burnABP1TDHSHBGUGT1A6MCCC1DHCR7ACSM2A

Genes (16): DHFR, SMS, LDHC, BTD, SLC16A1, ADM, ACSM3, DHCR24, PCCB, PRKD1, ACSM5, UGT2B28, UGT1A9, NPPB, NR3C2, UGT2B10
Column: 13054_2013_Article_2899.nxml--Unnamed_4
Caption: threshold to obtain the determinant metabolites [18]. Then we used the HMDB to identify 1**2**  Summary of Eigen-metabolome: metabolites related to severe burnABP1TDHSHBGUGT1A6MCCC1DHCR7ACSM2A

Genes (12): ACACA, HDAC4, UGT1A3, DHPS, PCBD1, HDAC9, CYP11A1, UGT1A5, CYP11B1, UGT1A10, HDAC3, LDHAL6A
Column: 13054_2013_Article_2899.nxml--Unnamed_5
Caption: threshold to obtain the determinant metabolites [18]. Then we used the HMDB to identify 1**2**  Summary of Eigen-metabolome: metabolites related to severe burnABP1TDHSHBGUGT1A6MCCC1DHCR7ACSM2A

Genes (5): MCCC1, SHBG, DHCR7, ACSM2A, UGT1A6
Column: 13054_2013_Article_2899.nxml--Unnamed_6
Caption: threshold to obtain the determinant metabolites [18]. Then we used the HMDB to identify 1**2**  Summary of Eigen-metabolome: metabolites related to severe burnABP1TDHSHBGUGT1A6MCCC1DHCR7ACSM2A

Paper: PMC4220088
